Gene lists read by software from the paper's tables and supplementary files (Rummagene). Names were converted to human gene symbols, whatever the organism studied; row order is not kept.

Genes (5): PRB3 CLIC1 GPANK1 BAG6 C6orf47
Column: molecules-28-05015.pdf-1-Group

Paper: PMC10343796
